Paper: PMC4973152
Gene lists read by software from the paper's tables and supplementary files (Rummagene). Names were converted to human gene symbols, whatever the organism studied; row order is not kept.

Column: bjc2016179x4.xls-Supplementary_Table_2-Unnamed_1
Caption: Click here for additional data file
Genes (112): ABL2 ACSL4 ACVR1C ADAMTS18 ANKRD52 ARK2N ARPP19 BBX BCL11A BTBD7 CAMSAP1 CASZ1 CDK6 CELF2 CEP350 CHORDC1 CIPC CLASP2 CREBBP CREBZF DCBLD2 DDX3X E2F7 EAF1 EFCAB14 EIF2S1 EIF4G2 ELAVL2 EPC2 EPS15 ETNK1 FBXL19 FBXO28 GALNT10 GMNC GNA13 GSK3B IPPK ITGB8 KAZN KCMF1 KCNJ2 KIF21B KLHL18 KLHL42 KMT5A KPNA6 LARP1 LARP4B LNX2 LOXL2 LSM12 MAB21L1 MAP3K2 MEX3B NACC2 NAP1L5 NCEH1 NHS NLK NSD2 NUS1 OSBPL11 OTUD4 PLOD2 POLR3G PSD3 PTEN REEP3 RHOQ RHOU RTF1 SAMD12 SBNO1 SERBP1 SH3D19 SH3PXD2A SLC16A6 SLC22A23 SLC25A16 SLC38A2 SLC6A15 SLC7A11 SLC9A2 SMAD1 SRCAP STK39 STRADB STRBP SULF1 TANC2 TET1 TET2 TET3 TLK2 TNRC6B TP53INP1 TSLIG3A UBE2G1 UBN2 ULK1 ULK2 USP15 USP27X USP9X VPS13C WAPL WNK3 WNT5A ZCCHC24 ZDHHC20 ZSWIM6

Column: bjc2016179a.nxml--Unnamed_1
Caption: investigated the molecular mechanisms of PLOD2 downstream signalling using si-PLOD2 transfectants, as shown in **Table 2**  Significantly enriched pathways (downstream genes of PLOD2)MECOMCASP3SEC24ACBLBHLA-DMB
Genes (28): ABL2 ACSL4 ADAMTS18 CHORDC1 E2F7 EAF1 ELAVL2 FBXL19 GMNC IPPK KCNJ2 KLHL18 KPNA6 LARP1 LOXL2 LSM12 MEX3B NLK NSD2 OSBPL11 OTUD4 PLOD2 POLR3G SLC16A6 SLC6A15 SLC7A11 SRCAP TET3

Column: bjc2016179a.nxml--Genes
Genes (19): ASNS CASP3 CDC26 CTH CYCS DCPS DERL2 EXOC7 HK2 IARS1 IL1B ITCH JAM2 NRG1 RPS6KB1 UBE2J1 UTP18 VAMP1 WNT5B

Column: bjc2016179a.nxml--Unnamed_5
Genes (24): ATP6V1C1 CAV1 CTH CYCS ENO3 ENPP1 FBXO17 FGF2 GADD45A HK2 HKDC1 HSPA5 HYOU1 ITGA6 KRAS MAN1A2 NOL6 PAN3 PHGDH RHEB RPS6KB1 UAP1 UBE2J1 VAMP4

Column: bjc2016179a.nxml--Unnamed_6
Genes (26): APH1A ATP6V1A CA13 CAPN2 CASP3 CDC20 EIF4B ENO3 FGF2 HKDC1 HSPA5 IL1A ITGA3 ITGA6 NOP56 NRG2 PIP5KL1 PRPF19 PSAT1 RALA RIPK2 RPS6KA3 RPS6KB1 SESN2 STX3 UGDH

Column: bjc2016179a.nxml--Unnamed_7
Genes (27): ARRB1 BET1 CAB39L CAPN2 CASP3 CCL20 CDC20 CDC25C CNOT6 CREB1 DDIT3 DNAJA2 EIF4G2 GNPNAT1 HERPUD1 HKDC1 IL1A ITGA3 KRAS LAMC1 MTFMT NXT1 PGAM1 PSPH RAB31 RHEB TRAF1

Column: bjc2016179a.nxml--Unnamed_8
Genes (25): CBLB CCL5 CSF1 DKC1 DNAJB11 FLNA GADD45B GNPDA1 HKDC1 HLA-DMB IL1A ITCH LSM5 MAD2L1 NDUFB3 PAK2 PDIA4 PGAM4 PRNP PYGL RPS6KA3 SMAP2 STEAP3 TPM3 YARS1

Column: bjc2016179a.nxml--Unnamed_9
Genes (17): ARRB1 CASP3 CCL5 CCNG1 CD9 CSF1 DDIT3 ELOC ERBB3 HKDC1 IL1A KRAS ORC1 PAK2 PLCB3 UBE2E1 WDR43

Column: bjc2016179a.nxml--Unnamed_10
Genes (15): CASP3 CBLB CCL5 CEBPG DUSP22 DUSP6 ELOC EPS15 GADD45B GFPT1 IL7 LAMC1 PPP1R3C UBE2E1 UTP14A

Column: bjc2016179a.nxml--Unnamed_11
Genes (11): CORO1A COX7A2L DNAJC1 DUSP5 ERBB3 ERCC8 HLA-DMB MECOM PMAIP1 PYGL RPP40

Column: bjc2016179a.nxml--Unnamed_12
Genes (5): CASP3 CBLB HLA-DMB MECOM SEC24A

Column: bjc2016179x5.xls-Supplementary_Table_3-Unnamed_1
Caption: Click here for additional data file
Genes (28): ASNS CDC20 CDC25C CEBPG DKC1 DUSP5 ELOC ENO3 GADD45B HK2 HKDC1 IL1B ITCH ITGA3 LSM5 MAD2L1 NOL6 NXT1 ORC1 PAK2 PAN3 PLCB3 RIPK2 RPP40 STEAP3 STX3 WDR43 YARS1
